Paper: PMC13566856
Gene lists read by software from the paper's tables and supplementary files (Rummagene). Names were converted to human gene symbols, whatever the organism studied; row order is not kept.

Column: v1.xml-Table_2-Gene
Genes (10): AKT1, STAT3, GSK3B, NFE2L2, PPARG, EGFR, TNF, AR, BCL2, PTGS2
